Source: Rummagene, which extracts columns of genes from supplementary tables. Genes are given as human symbols even where the study used another organism, and not in the table's order.

Genes (5): DNMT1 SOD3 TET1 TET2 TET3
Column: jcbn16-111.nxml--Primer
Caption: Fibroblasts (seeded at 4 × **1**)  Primer sequences used in real-time RT-PCREC-SODDNMT1TET1TET2TET318S rRNA

Paper: PMC5453018
